Paper: PMC13740967
Gene lists read by software from the paper's tables and supplementary files (Rummagene). Names were converted to human gene symbols, whatever the organism studied; row order is not kept.

Column: v1.xml-TABLE_2-Unnamed_3
Genes (9): BMP4 ST6GALNAC3 PCDH18 ENPP2 NRARP ABCA10 CEMIP2 HES1 TCF7L2

Column: v1.xml-TABLE_2-Unnamed_7
Genes (16): KLF6 DDIT4 GADD45B CCN2 MYC CEBPA ZBTB16 KLF7 ADAMTS15 NEDD9 TPM1 KLF15 AXIN2 PER1 NFKBIA ERRFI1

Column: v1.xml-TABLE_3-Unnamed_3
Genes (24): TCF7L2 GAB1 ECT2L SOX4 ID3 SOX7 BMP4 HES1 ARHGEF26 NXPH3 CYP4X1 AGO3 NRARP RWDD2A PCDH18 ST6GALNAC3 FLRT2 HYCC2 NIPSNAP3B ENPP2 HOXA5 TNFSF10 ZNF740 CEMIP2

Column: v1.xml-TABLE_3-Unnamed_7
Genes (36): MYC KLF7 ERRFI1 C19orf12 SCN5A KLF15 NOSTRIN DDIT4 ZFP36 AXIN2 ZSWIM6 HK2 CIART TSC22D3 DUSP1 ANKS1A ELF1 NEDD9 ZBTB16 CCN2 KLHL26 GADD45B TPM1 NFKBIA SLC25A25 SMAD7 DUSP4 PER1 SLC38A2 LONRF1 CSRNP1 ADAMTS15 CEBPA TMEM233 KLF6 TOB2
